Paper: PMC5559542
Source: Rummagene, which extracts columns of genes from supplementary tables. Genes are given as human symbols even where the study used another organism, and not in the table's order.

Column: 41598_2017_Article_8595.nxml--UCSC_RefGene_Name
Caption: From the probe analyses, for 306 the algorithm failed to converge, leaving results for **4**  Probes identified to be differentially correlated between BT and AT pairs from the AMDTSS*IL28RAPHLDB1CNOT6LCLN8HLA-DPA1CMTM8TPX2PRKCZNEU4ARHGEF17TMCO2RAB20
Genes (12): TMCO2, PHLDB1, RAB20, CLN8, IFNLR1, TPX2, NEU4, CNOT6L, ARHGEF17, CMTM8, HLA-DPA1, PRKCZ
